Paper: PMC9243341 (part 2 of 2)
Source: Rummagene, which extracts columns of genes from supplementary tables. Genes are given as human symbols even where the study used another organism, and not in the table's order.

Column: mmc1.xlsx-Endothelia-Gene
Caption: Table S1Cell type-specific results of differential expression testing between OA and healthy controls
Genes (1536): AAK1 AAMDC ABCB1 ABCC4 ABCE1 ABCG1 ABHD6 ABI1 ABLIM1 ABRACL ACACB ACAT1 ACKR1 ACP1 ACTB ACTG1 ACTN1 ACTR1A ACTR2 ACTR3 ADAMTS9 ADAR ADCY4 ADD1 ADGRF5 ADGRG1 ADGRL4 ADH5 ADI1 ADIPOR2 ADM5 AFAP1L2 AFF1 AFF4 AHCYL1 AHI1 AHR AK3 AKIRIN1 AKR1C3 AKT3 ALDH2 ALG13 ALKBH7 ANAPC11 ANAPC16 ANKRD10 ANP32B ANXA4 ANXA5 AP1S2 AP2B1 AP2S1 APLP2 APP AQP1 ARAP3 ARF1 ARF5 ARF6 ARHGAP31 ARHGEF12 ARHGEF3 ARL15 ARL5A ARL6IP1 ARPC1B ARPC5 ARPP19 ASNSD1 ASPH ASRGL1 ASS1 ATF3 ATF6B ATG3 ATL3 ATN1 ATOH8 ATOX1 ATP11C ATP1A1 ATP1B3 ATP5IF1 ATP5MC1 ATP5ME ATP5MF ATP5MG ATP5MJ ATP5MK ATP5PD ATP5PO ATP6V0B ATP6V0E1 ATP6V1E1 ATP6V1F ATP6V1G1 ATP6V1H ATXN10 ATXN3 AUP1 AURKAIP1 AZI2 B2M BACE2 BAG6 BBIP1 BBLN BBX BCAP31 BCL2L1 BCL3 BDH2 BFAR BIRC6 BLCAP BLOC1S1 BMPR2 BNIP3 BORCS7 BRD10 BRK1 BUB3 C11orf58 C12orf57 C15orf40 C19orf33 C19orf53 C1QBP C1R C1orf54 C2CD4B C5orf24 C6orf89 C8orf33 CACHD1 CADPS2 CALCOCO2 CALM1 CALU CAMLG CAMTA1 CAND1 CANX CAPRIN1 CAPZA1 CAPZA2 CAPZB CARD16 CARD19 CARD8 CARHSP1 CASKIN2 CASP4 CATSPERZ CAV1 CAVIN2 CBR4 CBX3 CC2D1A CCAR1 CCDC186 CCDC25 CCDC50 CCDC59 CCDC68 CCDC69 CCDC90B CCL14 CCL2 CCND3 CCNG1 CCNL2 CCT5 CCT6A CCT8 CD164 CD46 CD47 CD55 CD82 CD93 CD99 CDA CDC26 CDC42 CDC50A CDH11 CDH5 CDK17 CEBPG CEBPZ CEBPZOS CELF1 CELF2 CEP112 CERS2 CFAP20 CFAP36 CFAP97 CFDP1 CFH CFI CFL2 CFLAR CGGBP1 CHCHD1 CHCHD5 CHMP2B CHMP3 CHN2 CHST12 CHSY1 CHTOP CHURC1 CIAO2B CIB1 CIRBP CKS1B CLASP1 CLDN11 CLDN15 CLDND1 CLEC1A CLEC2B CLGN CLIP1 CLK1 CLNS1A CLTA CLTC CMC1 CMIP CMTM6 CNDP2 CNIH1 CNIH4 CNOT8 CNPY2 CNRIP1 CNTNAP3B COA5 COL4A2 COL6A2 COMMD1 COMMD7 COPS6 COPS9 COQ8A CORO1C COX14 COX16 COX17 COX20 COX5A COX5B COX6A1 COX6B1 COX6C COX7A1 COX7A2 COX7A2L COX7B COX7C COX8A CPD CPEB4 CPLX1 CPNE1 CPNE8 CPT1A CRHBP CRIM1 CRISP2 CRYZL1 CSDE1 CSNK1E CSNK2A1 CSNK2B CSTB CSTF2T CTBP1 CTNNA1 CTNNBIP1 CTNND1 CTSB CTTN CUTA CWC15 CWF19L2 CXCL2 CYB5A CYB5B CYB5D2 CYB5R3 CYBC1 CYBRD1 CYP20A1 CYSTM1 CYYR1 DACH1 DBI DCAF8 DCTN2 DCUN1D1 DDAH2 DDB1 DDIT4 DDRGK1 DDT DDX17 DDX18 DDX3X DECR1 DELE1 DEMA1 DENND3 DENR DERA DGCR6L DGKE DGLUCY DGUOK DHRS4L2 DHX15 DHX29 DHX30 DHX36 DHX9 DIP2A DIPK2B DMAC1 DNAJB4 DNAJB6 DNAJC19 DNAJC3 DNAJC4 DNAJC8 DNM3 DOCK9 DPM3 DPP7 DPP8 DPY30 DPYSL2 DPYSL3 DUSP23 DUSP3 DYNC1H1 DYNC1I2 DYNLRB1 EBF1 EBPL ECE1 ECH1 ECSCR EDN1 EEF1A1 EGLN2 EGR1 EHD2 EIF1 EIF1AX EIF2S2 EIF2S3 EIF3G EIF3I EIF3J EIF3M EIF4A1 EIF4B EIF4G1 EIF5A2 EIF5B ELAVL1 ELK3 ELK4 ELMO1 ELOB ELOC ELOF1 ELOVL5 EMC10 EMC2 EMC7 EMP1 ENSA EPB41L4A EPHA4 EPHB4 EPS15 EPS8 ERG ERICH1 ERP29 ESYT1 ETFB ETFRF1 EVA1C EXOC6 F11R F8 FAAP20 FABP5 FAM107A FAM120A FAM133B FAM162A FAM167B FAM171A1 FAM177A1 FAM241A FAM32A FAM50A FAR1 FBXL3 FBXL5 FBXO21 FBXO31 FCN3 FERMT2 FEZ2 FGD5 FGFR1 FGFR1OP2 FKBP2 FKBP3 FKBP4 FKBP5 FKBP9 FLI1 FLII FLNA FLOT1 FLOT2 FLT1 FMC1-LUC7L2 FMO2 FN1 FNBP1L FNDC3B FNDC4 FNIP1 FOS FOSB FOSL2 FOXN3 FOXO3 FRG1 FRY FRYL FTH1 FTL FXR1 FYRD1 FYTTD1 FZD4 FZD6 G3BP1 GABPB1 GADD45B GADD45GIP1 GALNT15 GALNT18 GANAB GARRE1 GBP2 GBP4 GGCT GGT5 GHITM GIMAP1 GIMAP2 GIMAP5 GIMAP8 GINM1 GIPC2 GLO1 GMFG GMNN GNAQ GNG11 GNG12 GNG5 GNS GOLGA8B GOLM2 GOLPH3 GPBP1L1 GPCPD1 GPER1 GPR146 GRHPR GRN GSN GSTK1 GSTM3 GSTO1 GTF2A2 GTF2H5 GTF2I GULP1 H2AJ H2AZ2 H3-3B HACD3 HADHA HADHB HAGH HAX1 HDAC1 HDGFL3 HEBP1 HECA HECTD1 HEG1 HERC2 HEXA HHEX HIF1A HIF3A HIGD2A HIKESHI HIP1 HIP1R HIPK3 HLA-A HLA-B HLA-C HLA-E HLF HMGN1 HMGN3 HMOX2 HNRNPA1L2 HNRNPH1 HNRNPUL2 HOMER2 HPCAL1 HSBP1 HSBP1L1 HSD17B4 HSPA12B HSPA9 HSPD1 HSPE1 HSPG2 HYCC2 IAH1 ID1 IDH3B IER2 IER3IP1 IER5 IFI16 IFI27 IFI27L2 IFI44 IFIT2 IFIT3 IFITM1 IFITM3 IFT22 IFT25 IFT57 IGBP1 IGFBP7 IKBKB IL13RA1 IL1R1 IL32 IL33 IL3RA IL6ST ILF3 INMT INPP1 IPO11 IRF1 IRF2 IRF2BP2 IRF9 ISCU IST1 ITGA1 ITGA5 ITGA6 ITGB4 ITPR3 ITPRID2 JAG1 JAM2 JTB JUN JUNB KAT6A KCTD12 KCTD3 KDSR KGD4 KHDC4 KIAA1671 KIDINS220 KIF1C KLC1 KLF13 KLF2 KLF6 KLF7 KLF8 KMT2E KPNA3 KPNA6 KPNB1 KRR1 KRTCAP2 KTN1 LAMA5 LAMB2 LAMC1 LAMP1 LAMP2 LAMTOR2 LAMTOR5 LAP3 LARP1 LAYN LCA5 LCN6 LDB2 LDLR LELP1 LENG8 LEPR LHFPL6 LHX6 LIMS2 LIX1L LLPH LMBR1 LMNA LPCAT2 LPCAT4 LPGAT1 LPP LRRC1 LRRC32 LRRC8C LSM10 LSM14A LSM3 LSM5 LSM6 LSM8 LTC4S LUC7L2 LUC7L3 LY96 LYPLA1 LYSMD2 LYST M6PR MACF1 MAGI1 MALL MAML1 MANSC1 MAOA MAP1LC3B MAP2 MAP3K13 MAP3K6 MAP4K4 MAP7D1 MAPK1IP1L MAPRE1 MARK3 MAST4 MAT2A MAT2B MATR3 MBNL1 MBNL2 MCF2L MCRIP1 MCTP1 MCTS1 MCUB MCUR1 MDH1 MEA1 MECP2 MED13L MED21 MED28 MED4 MEF2A METAP2 METTL26 METTL9 MFF MFGE8 MFSD6 MGAT4A MGP MGST2 MICOS10 MICOS13 MIEN1 MIF MINDY4 MITD1 MKKS MKLN1 MKRN1 MLF2 MLH3 MMADHC MMRN2 MOB1A MOB2 MOB4 MORN2 MPC2 MPDZ MPHOSPH8 MPLKIP MPST MRPL11 MRPL14 MRPL17 MRPL18 MRPL20 MRPL22 MRPL27 MRPL32 MRPL33 MRPL34 MRPL36 MRPL40 MRPL41 MRPL42 MRPL43 MRPL51 MRPL52 MRPL57 MRPL9 MRPS14 MRPS15 MRPS16 MRPS18C MRPS21 MRPS25 MRPS6 MRRF MRTFB MSI2 MSL1 MTIF3 MTLN MTM1 MTX1 MYADM MYC MYCBP2 MYCT1 MYDGF MYH9 MYL6 MYL6B MYO5C MYOF MYRIP MZT2A MZT2B N4BP2L1 N4BP2L2 NAA10 NAA20 NAA38 NACA NADK NAMPT NAPRT NARS1 NBDY NBEAL1 NBL1 NBR1 NCBP2 NCK1 NCKAP1 NCOA4 NCOA7 NDRG1 NDUFA1 NDUFA11 NDUFA12 NDUFA13 NDUFA2 NDUFA3 NDUFA5 NDUFA6 NDUFA8 NDUFAB1 NDUFB1 NDUFB11 NDUFB2 NDUFB3 NDUFB4 NDUFB5 NDUFB6 NDUFB7 NDUFB8 NDUFB9 NDUFC1 NDUFC2 NDUFS4 NDUFS5 NDUFS6 NDUFS8 NDUFV2 NECTIN2 NEDD8 NEDD9 NEMF NFAT5 NFE2L1 NFE2L2 NFIA NFIB NHERF2 NHSL2 NKTR NME3 NMI NMRK1 NMT1 NMT2 NOAZFP NOL7 NONO NOP10 NPDC1 NPEPPS NPHP3 NPTX2 NR5A2 NRDC NRDE2 NRP1 NSA2 NSD3 NSL1 NSRP1 NT5C3A NUDCD1 NUDT14 NUDT21 NUMA1 NUMB NUPR2 OCIAD2 ODF2 ODF2L OFD1 OGA OGT OLA1 OLFM1 OPTN ORMDL1 OSBPL9 OSMR OST4 OSTC OXA1L OXR1 P3H2 P4HB PA2G4 PABPC1 PABPN1 PAFAH1B1 PAFAH1B2 PAIP1 PAIP2 PAM PAPOLA PARP9 PARVB PAXX PBX1 PCBD1 PCGF2 PCMTD1 PCMTD2 PCNP PDAP1 PDCD10 PDCD5 PDCD6IP PDE7B PDGFB PDGFC PDLIM1 PDLIM5 PDS5B PDXDC1 PEA15 PECAM1 PEF1 PER1 PET100 PEX2 PFDN1 PFDN2 PFDN4 PGAM1 PGLS PGRMC1 PHACTR2 PHF1 PHF7 PHIP PHKB PIAS1 PIAS2 PICALM PIH1D1 PIK3C2A PIM3 PIN4 PIR PITPNA PJA2 PKP4 PLAAT3 PLAAT4 PLCB4 PLCG2 PLEC PLEKHA1 PLEKHO1 PLK2 PLP2 PLPP1 PLPP3 PLSCR1 PLSCR4 PLXND1 PMF1 PML PNISR PNN PNRC2 POLD4 POLE4 POLK POLR1D POLR2B POLR2E POLR2F POLR2I POLR2J POLR2J3 POLR2K POLR2L POLR3GL POMP POSTN PPHLN1 PPIC PPM1A PPM1G PPP1CB PPP1CC PPP1R13B PPP1R15A PPP1R2 PPP2CA PPP2R2A PPP2R5A PPP3CA PPP4C PPP4R3A PPP4R3B PQBP1 PRDX3 PRELID1 PREX2 PRKACA PRKAR1A PRKCH PRKD3 PRMT2 PRP4K PRPSAP1 PRR13 PSENEN PSIP1 PSMA1 PSMA2 PSMA4 PSMB2 PSMB3 PSMB4 PSMB5 PSMB7 PSMD1 PSMD6 PSMD9 PSMF1 PSMG2 PTBP1 PTGDS PTK2 PTMA PTMS PTP4A2 PTPMT1 PTPN14 PTPRB PTPRM PTTG1IP PUM1 PUM2 PXN PYCARD QKI QSOX1 RAB10 RAB13 RAB14 RAB18 RAB1A RAB5A RAB5IF RAB6A RAB7A RABGAP1 RACK1 RAD21 RAD23B RAF1 RALB RALBP1 RALGAPA2 RALY RAMP2 RAP1B RAPGEF2 RAPGEF3 RASAL2 RASSF9 RBBP4 RBIS RBL2 RBM26 RBM3 RBM5 RBM6 RBMS1 RBMS2 RBMX RBP7 RBPJ RBPMS RBX1 RCN1 RDH14 REEP3 REEP5 RELA RERE REXO2 RFK RHEB RHOJ RICTOR RIPOR1 RNASEH2C RNF10 RNF11 RNF115 RNF13 RNF167 RNF181 RNF187 RNF213 RNF38 RNF7 RO60 ROCK1 ROM1 ROMO1 RPAIN RPGR RPL10 RPL10A RPL11 RPL12 RPL13 RPL13A RPL14 RPL15 RPL17 RPL18 RPL18A RPL19 RPL21 RPL22L1 RPL23A RPL24 RPL26 RPL26L1 RPL27A RPL28 RPL29 RPL3 RPL30 RPL31 RPL32 RPL34 RPL35A RPL4 RPL41 RPL5 RPL6 RPL7 RPL7A RPL8 RPL9 RPLP0 RPLP1 RPLP2 RPN1 RPRD1A RPS10 RPS12 RPS13 RPS14 RPS15 RPS15A RPS16 RPS17 RPS18 RPS19 RPS19BP1 RPS2 RPS20 RPS23 RPS24 RPS25 RPS26 RPS27 RPS27A RPS27L RPS28 RPS3 RPS3A RPS4X RPS4Y1 RPS5 RPS6 RPS6KA2 RPS6KA3 RPS7 RPS8 RPS9 RPSA RPSA2 RRAGA RSF1 RSRP1 RTF1 RTL8A RUNDC3B RUNX1T1 RWDD1 RWDD4 RYBP S100A10 S100A13 S1PR1 SAMHD1 SAMM50 SARAF SASH1 SAT2 SCAF11 SCAND1 SCARB2 SCML1 SCOC SDCBP SDF2 SDHC SDHD SEC14L1 SEC22B SEC22C SEC61B SEC61G SEC62 SECISBP2L SELENOH SELENOK SELENON SELENOT SEPHS2 SERINC1 SERINC3 SERP1 SERPINA5 SERPINB1 SERPINB6 SERPING1 SETD5 SF3B5 SF3B6 SH2D3C SH3BGRL SH3BGRL2 SH3BGRL3 SH3GLB1 SHARPIN SHC1 SHE SHFL SHOC2 SIGIRR SIPA1 SKIC3 SLC25A39 SLC25A5 SLC35G2 SLC38A2 SLC39A10 SLC39A14 SLC39A8 SLC9D1 SLCO2A1 SLCO2B1 SLFN5 SLIRP SLTM SMAD5 SMAP1 SMARCA2 SMARCC2 SMARCE1 SMCP SMDT1 SMIM10L1 SMIM26 SMIM30 SNAP23 SNRK SNRNP27 SNRNP40 SNRNP70 SNRPB2 SNRPD1 SNRPD2 SNRPD3 SNRPE SNRPF SNRPG SNRPN SNTB2 SNU13 SNX1 SNX17 SNX6 SNX9 SOCS3 SORBS2 SP100 SPARCL1 SPART SPATC1L SPCS2 SPCS3 SPG7 SPOP SPP1 SPPL2A SPRY1 SPTAN1 SPTLC2 SREK1 SREK1IP1 SRGN SRP54 SRPK2 SRSF1 SRSF10 SRSF4 SRSF8 SSR1 SSR2 SSR3 SSRP1 SSU72 ST13 ST6GAL1 ST6GALNAC1 STAG2 STARD7 STAT6 STAU1 STK38L STMP1 STOM STRAP STX12 SUB1 SUCLG2 SUGT1 SUMO3 SUN1 SUN2 SUPT4H1 SUPT5H SVBP SVIP SWAP70 SWI5 SYAP1 SYF2 SYNGR2 SYNJ2BP SYNPO TAF1D TAF3 TAGLN TANC1 TAOK2 TAP2 TARDBP TARS1 TAX1BP1 TAX1BP3 TBC1D4 TBCA TBK1 TCAF1 TCEA1 TCEAL1 TCEAL4 TCEAL8 TCEAL9 TCIM TCN2 TDG TEK TEX264 TFG TFPI TGFBR2 TGFBR3 THSD7A TIA1 TIAL1 TIE1 TIMM13 TIMM8B TIMM9 TIMMDC1 TINAGL1 TIPRL TLE1 TM2D1 TM4SF1 TM6SF1 TM9SF2 TM9SF3 TMA7 TMBIM4 TMCC3 TMCO1 TMED10 TMEM100 TMEM123 TMEM126B TMEM147 TMEM14C TMEM165 TMEM167A TMEM205 TMEM230 TMEM243 TMEM245 TMEM248 TMEM255B TMEM256 TMEM258 TMEM273 TMEM39B TMOD3 TMSB10 TMSB4X TMT1A TMTC1 TNFRSF1A TNFRSF1B TNP1 TNPO1 TNS2 TOMM20 TOMM22 TOP1 TOR1AIP2 TPD52L1 TPGS2 TPM1 TPPP2 TPRKB TPST2 TPT1 TRA2A TRAF7 TRAM1 TRAPPC1 TRAPPC3 TRIM13 TRIM33 TRIM44 TRIM56 TRIOBP TRIP12 TRIR TRMT112 TSACC TSNAX TSPAN12 TSPAN13 TSPAN14 TSPAN9 TTC1 TTC14 TTC28 TUBA1A TUBA1B TUBB6 TXNDC17 TXNDC9 TXNIP U2AF1 UBA3 UBB UBC UBE2B UBE2D2 UBE2E1 UBE2G1 UBE2K UBE2N UBL5 UBXN6 UFC1 UFD1 UGP2 UNG UPF2 UPF3A UQCC2 UQCC3 UQCR10 UQCR11 UQCRH UQCRQ URM1 USP34 USP53 USP9X UXT VAPA VAT1 VDAC1 VEZT VIM VKORC1 VMP1 VPS13A VPS28 VPS29 VTI1B WAPL WASHC3 WBP4 WDFY1 WDR1 WDR11 WDR13 WDR45B WT1 WTAP WWTR1 XIAP YAF2 YES1 YIPF4 YLPM1 YPEL5 YTHDF2 YWHAG YWHAZ ZBED11 ZBTB20 ZBTB44 ZC3H11A ZCCHC10 ZCRB1 ZFAND1 ZFP36 ZMAT2 ZMIZ1 ZMYND11 ZMYND8 ZNF207 ZNF366 ZNF385D ZNF462 ZNF524 ZNF593 ZNF677 ZNF706 ZNF83 ZNF90 ZNF91 ZNHIT1 ZRANB2 ZSCAN18 ZSWIM7

Column: mmc1.xlsx-Macrophage-Gene
Caption: Table S1Cell type-specific results of differential expression testing between OA and healthy controls
Genes (1211): A1BG AAK1 ABCF1 ABHD14B ABRACL ACAP2 ACSL1 ACTB ACTR2 ACTR3 ADA2 ADAM10 ADAM17 ADAR ADGRE5 ADIPOR1 ADPGK AGFG1 AGTRAP AHNAK AHSA1 AIMP1 AIP AKR1B1 ALCAM ALDH2 ALKBH7 ALOX5 ANAPC11 ANAPC13 ANAPC16 ANG ANKRD12 ANKRD44 ANP32A ANP32B ANXA11 ANXA5 AP1S2 AP2M1 AP2S1 AP3S1 APBB1IP APOE APRT AREG ARF1 ARF3 ARF6 ARHGAP45 ARHGAP5 ARHGDIA ARID4A ARID4B ARL2 ARL5A ARL6IP1 ARLN ARMCX3 ARPC5 ARRB2 ARRDC3 ASAH1 ATF6 ATF6B ATM ATOX1 ATP1B3 ATP5F1B ATP5F1D ATP5IF1 ATP5MC3 ATP5ME ATP5MF ATP5MG ATP5MJ ATP5MK ATP5PB ATP5PD ATP5PO ATP6AP1 ATP6AP2 ATP6V0D1 ATP6V0E1 ATP6V1B2 ATP6V1E1 ATP6V1F ATP6V1G1 ATXN10 AUP1 AURKAIP1 AZI2 B2M BACH1 BBLN BCAT1 BCKDK BIN2 BLOC1S1 BLVRA BNIP2 BRD4 BRK1 BROX BTF3L4 BTG2 BZW1 C14orf119 C19orf38 C19orf53 C3AR1 C5AR1 C5orf24 CAB39 CALCOCO2 CALHM6 CAMLG CANX CAP1 CAPG CAPN2 CAPNS1 CAPZA1 CAPZA2 CARD16 CARD19 CARD8 CARHSP1 CASP4 CAST CBX3 CCDC112 CCDC88A CCDC91 CCL3 CCL3L1 CCL4 CCND3 CCNH CCR1 CCR2 CCT4 CCT7 CCT8 CD163 CD164 CD302 CD37 CD4 CD44 CD46 CD48 CD53 CD55 CD58 CD68 CD74 CD83 CD86 CDC42 CDC42SE1 CDC42SE2 CDIPT CDKN1A CEBPB CELF1 CELF2 CEP170 CEP350 CERS2 CFDP1 CFP CHCHD1 CHCHD10 CHCHD2 CHMP2A CHMP2B CHMP3 CHMP4A CHMP5 CHP1 CHPT1 CHRAC1 CIAO2A CIAO2B CIB1 CIRSR CISD3 CITED2 CLEC4E CLEC7A CLIP1 CLK1 CLN8 CLNS1A CLTA CLTC CMC1 CMPK1 CMTM3 CMTM6 CMTM7 CNDP2 CNIH1 CNIH4 CNOT7 CNPY3 CNTRL COA4 COMMD6 COMMD8 COMMD9 COMT COPA COPS9 CORO1C COX14 COX16 COX17 COX20 COX5A COX5B COX6A1 COX6B1 COX6C COX7A2 COX7A2L COX7B COX7C COX8A CPM CPVL CREB5 CREBRF CRIP1 CRISP2 CRTAP CSDE1 CSF3R CSGALNACT2 CSNK1A1 CSNK2B CST3 CSTA CSTB CTBS CTNNA1 CTNNB1 CTNND1 CTSB CTSC CTSS CTTNBP2NL CUTA CXCL2 CXCL8 CYBB CYC1 CYCS CYFIP1 CYRIB CYTH1 CYTH4 CYTIP DAZAP2 DBNL DCAF7 DCK DCUN1D1 DDAH2 DDRGK1 DDT DDX17 DDX18 DDX21 DDX3X DDX5 DHRS7 DHX36 DIAPH1 DMAC1 DNAJC15 DNAJC19 DNAJC7 DNAJC8 DOCK11 DOCK2 DOCK8 DPM3 DPP7 DPY30 DPYD DPYSL2 DR1 DSC2 DSE DUSP2 DYNC1I2 DYNLRB1 DYNLT1 EBPL EDF1 EEF1A1 EGR1 EGR2 EIF1 EIF1AX EIF1B EIF2A EIF2S2 EIF2S3 EIF3A EIF3E EIF3F EIF3G EIF3I EIF3J EIF3K EIF3L EIF3M EIF4A1 EIF4B EIF4E2 EIF4EBP1 EIF4G2 EIF4H EIF5 EIF5B ELF1 ELMO1 ELOB ELOVL5 EMC10 EMC6 EMP3 ENTPD1 ENY2 EPB41L2 EPS15 EPS8 ERGIC1 ERGIC3 ERH ERICH1 ESD ETFA ETHE1 ETS2 EVI2A EVI2B EZR F13A1 FAAP20 FAM120A FAM133B FAM50A FBL FBXL15 FBXL5 FCER1A FCGR1A FCGR3A FDPS FERMT3 FGD2 FGD4 FGFR1OP2 FGL2 FGR FIS1 FKBP1A FKBP2 FKBP3 FKBP5 FLI1 FLNA FLOT1 FMNL1 FNBP1 FNDC3A FNIP1 FOS FOSB FOXN3 FOXO3 FOXP1 FPR1 FPR3 FRG1 FTH1 FTL FUNDC2 FUS FXR1 FYB1 GAA GABPB1 GADD45B GADD45GIP1 GASK1B GBP2 GCA GDI2 GGCT GHITM GIMAP1 GIMAP2 GIMAP4 GIMAP7 GINM1 GLIPR1 GLIPR2 GLRX GMFG GNAI3 GNAQ GNAS GNB2 GNB4 GNG2 GNG5 GNS GOLGA7 GPAT3 GPR183 GPR34 GPSM3 GRB2 GRINA GSTK1 GSTO1 GTF2H5 GTF2I GTF3A GTF3C6 GYG1 H1-2 H2AJ H2AZ2 H3-3B HACD4 HADHA HADHB HAVCR2 HCK HCLS1 HEBP2 HEXA HEXB HEXIM1 HIF1A HIGD2A HIKESHI HIPK3 HLA-B HLA-DMA HLA-DPA1 HLA-DPB1 HLA-DQA1 HLA-DQB1 HLA-DRA HLA-DRB1 HLA-F HMGB2 HMGB4 HMGN3 HNMT HNRNPA3 HNRNPC HNRNPF HNRNPK HOOK3 HP1BP3 HSBP1 HSD17B11 HSPA1B HSPA9 HSPD1 HSPE1 HSPH1 IAH1 IDH3G IER2 IER3 IER3IP1 IFI27L2 IFI44 IFITM2 IFNAR1 IFNGR2 IGBP1 IL10RA IL10RB IL13RA1 IL17RA IL18 IL18R1 IL1B IL1R2 INPP5D INTS10 IQGAP1 IQGAP2 IRAK3 IRF1 IRF2 IRS2 ISCU ITGAM ITGB1 ITGB1BP1 ITGB2 ITM2B ITSN2 JAML JOSD2 JPT1 JTB JUN JUNB KARS1 KCNK6 KCTD12 KDM6B KGD4 KHDRBS1 KLF4 KMT2C KMT2E KPNB1 KRAS KRCC1 KRT10 KRTCAP2 KTN1 KYNU LACTB LAMP1 LAMP2 LAMTOR2 LAMTOR4 LAMTOR5 LAP3 LCP1 LDHA LDHB LELP1 LEPROT LGALS3 LGALS9 LILRB3 LIMS1 LMBRD1 LPCAT2 LPL LPP LRP1 LRRC25 LRRFIP1 LRRK2 LSM10 LSM3 LSM7 LSM8 LTA4H LTAP1 LTBR LUC7L3 LY86 LY96 LYAR LYN LYVE1 M6PR MACROH2A1 MAP2K1 MAP3K2 MAP3K8 MAPRE1 MARCKS MAT2A MATR3 MBNL1 MCRIP1 MDH1 MDH2 MDM4 METAP2 METTL26 METTL9 MFSD1 MGAT1 MGST3 MICOS10 MICOS13 MIF MKKS MLX MOB1A MPC1 MPC2 MPEG1 MRC1 MRFAP1 MRPL20 MRPL3 MRPL33 MRPL34 MRPL41 MRPL51 MRPL52 MRPL57 MRPS15 MRPS16 MRPS18C MRPS21 MRPS34 MS4A4A MSN MSR1 MT2A MTDH MTIF3 MTPN MTSS1 MYDGF MYH9 MZT2A N4BP2L2 NAA20 NAA38 NAGA NAIP NAMPT NANS NARS1 NBDY NBEAL1 NCF1 NCF2 NCKAP1L NDFIP1 NDUFA1 NDUFA11 NDUFA12 NDUFA13 NDUFA2 NDUFA3 NDUFA5 NDUFA6 NDUFAB1 NDUFAF3 NDUFAF8 NDUFB1 NDUFB10 NDUFB11 NDUFB2 NDUFB3 NDUFB4 NDUFB5 NDUFB6 NDUFB7 NDUFB8 NDUFB9 NDUFC1 NDUFC2 NDUFS3 NDUFS4 NDUFS5 NDUFS6 NDUFS7 NDUFV3 NEDD8 NENF NFE2L2 NFKBIA NHP2 NIBAN1 NICOL1 NIPSNAP2 NONO NOP10 NOP53 NRDC NSA2 NSL1 NSRP1 NUCB1 NUDT16 NUMB NUP214 NUPR2 OAS1 OGA OLA1 OS9 OST4 OSTC OSTF1 OXA1L P2RY13 PA2G4 PABPC4 PABPN1 PAFAH1B2 PAG1 PAK1 PAK2 PAPOLA PARVG PCBD1 PCBP1 PCMT1 PCMTD1 PCNP PDAP1 PDCD6IP PDXK PECAM1 PELI1 PET100 PFDN1 PGAM1 PGK1 PGLS PHACTR1 PHB2 PHC2 PHF20 PHIP PIAS1 PICALM PICK1 PIK3IP1 PILRA PIN4 PIP4K2A PJA2 PLAAT3 PLD4 PLEC PLIN2 PLP2 PLSCR1 PLXDC2 PMAIP1 PNISR PNRC2 POLD4 POLE4 POLR1D POLR2I POLR2J POLR2K POLR2L POU2F2 PPDPF PPIG PPM1G PPP1CA PPP1CB PPP1CC PPP1R12A PPP1R15A PPP1R18 PPP3CA PRCP PRDX3 PREX1 PRMT2 PRNP PRP4K PRPF38B PRR13 PRRC2C PRXL2C PSMA2 PSMA7 PSMB2 PSMB3 PSMB4 PSMC3 PSMC5 PSMD4 PSMD7 PSME3IP1 PSMF1 PSMG2 PTBP3 PTCH2 PTEN PTGDS PTMA PTPN12 PTPN18 PTPN2 PTPN6 PTPRE PUM1 PYCARD PYGL PYURF QKI RAB10 RAB11A RAB11B RAB13 RAB14 RAB18 RAB1A RAB2A RAB31 RAB4A RAB5IF RAB6A RAB7A RAC2 RAD21 RAD23A RALBP1 RAP1A RAP2B RBCK1 RBIS RBM47 RBMS1 RBP7 RBX1 RCSD1 REEP3 REEP5 RESF1 REX1BD RGS18 RHEB RHOA RHOB RHOC RHOG RHOQ RIN3 RNASE2 RNASE6 RNASEH2C RNF13 RNF130 RNF144B RNF149 RNF181 RNF213 RNF7 ROCK1 ROMO1 RPA2 RPL10 RPL10A RPL11 RPL12 RPL13 RPL13A RPL15 RPL17 RPL18 RPL18A RPL19 RPL21 RPL22L1 RPL23A RPL27A RPL28 RPL3 RPL30 RPL32 RPL34 RPL36A RPL36AL RPL41 RPL5 RPL6 RPL7 RPL7L1 RPL8 RPL9 RPLP1 RPLP2 RPN1 RPN2 RPS10 RPS12 RPS13 RPS14 RPS15 RPS15A RPS16 RPS17 RPS18 RPS19 RPS19BP1 RPS2 RPS23 RPS24 RPS26 RPS27 RPS27A RPS3 RPS3A RPS4X RPS5 RPS6 RPS6KA3 RPS7 RPS8 RPS9 RSL1D1 RSRC2 RSRP1 RSU1 RTF1 RTN3 RTN4 RWDD1 S100A8 S100A9 SAMHD1 SAMSN1 SARAF SAT1 SCAF11 SCAMP2 SCAND1 SCP2 SCPEP1 SDCBP SDCCAG8 SDHB SDHC SDHD SEC11A SEC61B SEC61G SEC62 SELENOH SELENOT SELENOW SERBP1 SERINC1 SERINC3 SERP1 SERPINA1 SERPINB1 SERPINB6 SERTAD1 SESN1 SF3B5 SF3B6 SFT2D1 SH3BGRL SH3GLB1 SH3KBP1 SHISA5 SHTN1 SIGIRR SIGLEC10 SIRPA SKAP2 SLA SLC11A1 SLC16A3 SLC1A3 SLC25A37 SLC25A5 SLC2A3 SLC31A2 SLC38A2 SLC39A1 SLC43A3 SLC4A7 SLC75A1 SLC7A7 SLC8A1 SLIRP SLTM SMAP1 SMAP2 SMCHD1 SMCP SMDT1 SMIM26 SMIM30 SMIM7 SMS SNRNP27 SNRPB2 SNRPD1 SNRPD2 SNRPE SNRPF SNRPG SNU13 SNW1 SNX10 SNX17 SNX3 SOAT1 SORL1 SPCS1 SPCS3 SPG21 SPI1 SPPL2A SPTLC2 SPTSSA SQOR SREK1IP1 SRGAP1 SRGAP2B SRGAP2C SRI SRP72 SRP9 SRSF10 SRSF11 SRSF4 SRSF7 SSB SSH2 SSR1 SSR2 SSR3 SSR4 SSU72 ST13 STAB1 STAT6 STK17B STK38L STMP1 STOM STT3B STX10 STX12 STXBP2 SUB1 SUCLG1 SUMO2 SUMO3 SUPT4H1 SVBP SYF2 SYK SYNCRIP SYNGR2 SYPL1 TAF1D TALDO1 TAOK3 TATDN1 TAX1BP3 TBCA TBL1XR1 TBXAS1 TCIRG1 TCOF1 TES TFEC TGFBR2 TGOLN2 THEMIS2 THOC7 TIMM10 TIMM8B TIMM9 TKT TLR2 TM2D1 TM9SF2 TMA7 TMBIM4 TMBIM6 TMCO1 TMED10 TMED2 TMED5 TMEM107 TMEM123 TMEM126B TMEM147 TMEM160 TMEM165 TMEM167A TMEM176B TMEM219 TMEM230 TMEM256 TMEM258 TMEM50A TMEM70 TMIGD3 TMOD3 TMPO TMSB10 TMSB4X TMT1A TNFRSF1A TNFRSF1B TNP1 TNRC6B TOMM20 TOMM22 TOMM7 TOP1 TPM3 TPP1 TPRKB TPT1 TRAM1 TRAPPC1 TRIM22 TRIM44 TRIM56 TRIR TRMT1 TRMT112 TSACC TSNAX TSPO TTC14 TUBA1B TUFM TUT7 TWF2 TXN TXNDC17 TYROBP U2AF1 UBC UBE2B UBE2D2 UBE2D3 UBE2F UBE2I UBE2K UBE2L3 UBE2N UBE2S UBE2W UBL5 UBXN1 UBXN4 UFC1 UGP2 UPF2 UPP1 UQCC2 UQCC5 UQCR10 UQCR11 UQCRB UQCRC1 UQCRC2 UQCRFS1 UQCRH UQCRQ USP15 USP3 USP53 UTRN UXT VAMP2 VAMP5 VAMP8 VAPA VCAN VDAC1 VDAC2 VKORC1 VMA21 VMP1 VPS35 VPS36 VSIG4 VSIR VTI1B WAPL WAS WASHC4 WBP2 WDR1 WDR83OS WIPF1 WNK1 XBP1 XRCC5 YIPF4 YWHAE YWHAG YWHAZ YY1 ZBED11 ZC3H15 ZCRB1 ZEB2 ZFAND3 ZFHX3 ZNF207 ZNF706 ZNF90 ZNHIT1 ZRANB2 ZSWIM7 ZYX

Column: mmc1.xlsx-Myoid-Gene
Caption: Table S1Cell type-specific results of differential expression testing between OA and healthy controls
Genes (1503): A2M AAK1 AARS1 ABCA5 ABCA8 ABHD2 ABI2 ABLIM1 ACACB ACADL ACAT1 ACLY ACOX1 ACTA2 ACTB ACTR10 ACTR1A ACTR2 ACTR3B ADAMTS1 ADAR ADCY5 ADD1 ADD3 ADGRA2 ADI1 ADNP AFDN AFF4 AGO2 AGO3 AHCYL1 AHDC1 AHI1 AHNAK AHSA1 AIDA AIF1L AK2 AK3 AKAP11 AKAP9 AKIRIN1 AKR1C2 ALDH1A3 ALDH2 ALDH3A2 ALDH6A1 ALDOA ANAPC16 ANKDD1A ANKRD10 ANKRD17 ANKRD40 ANO6 ANP32B ANTXR2 ANXA4 AOC3 AOPEP AOX1 AP2A1 AP2B1 AP2S1 APBB2 APOE AR ARF3 ARF5 ARFGAP3 ARHGAP1 ARHGAP10 ARHGAP21 ARHGAP5 ARHGDIA ARHGDIB ARID1A ARID1B ARID5B ARL5A ARL6IP1 ARL8B ARMCX1 ARMCX3 ARPC5 ARPP19 ARX ASAP1 ASH1L ASNSD1 ASPA ASS1 ATAD1 ATF3 ATF6B ATG101 ATG12 ATL3 ATN1 ATP1A1 ATP2A2 ATP5ME ATP5MF ATP5MK ATP5PD ATP6V1F ATP6V1H ATXN10 ATXN2 ATXN3 AXL AZI2 B2M B4GALT1 B4GAT1 BAG2 BAG6 BAZ2A BBX BCAP29 BCAP31 BCL2L1 BICC1 BIRC6 BLCAP BLTP1 BMPR2 BNC2 BNIP3 BOC BOD1L1 BORCS7 BPTF BRD10 BRD3 BRD4 BSDC1 BTG2 BTG3 BUB3 BZW1 C15orf40 C19orf53 C1D C1orf54 C5orf24 C6orf62 C6orf89 CALCOCO1 CALCOCO2 CALD1 CALM2 CALR CALU CAMK1D CAMLG CAMSAP2 CAMTA1 CAND1 CANX CAP1 CAPN1 CAPN2 CAPRIN1 CAPZA1 CARD19 CARHSP1 CAT CAVIN2 CBR3 CBX3 CCAR1 CCDC107 CCDC174 CCDC186 CCDC50 CCDC59 CCDC66 CCDC82 CCDC85B CCN1 CCNB1IP1 CCND1 CCNI CCNL1 CCPG1 CCT4 CCT5 CD164 CD302 CD34 CD46 CD47 CD63 CDC37 CDC40 CDC42 CDC42BPA CDC42BPB CDC42EP3 CDC50A CDC50B CDH11 CDKN2C CEBPD CEBPZOS CELF1 CELF2 CEP126 CERS2 CERS6 CES1 CFAP36 CFAP97 CFDP1 CFH CFL2 CGGBP1 CHCHD1 CHMP1B CHMP2B CHMP3 CHMP5 CHPF CHPT1 CHST12 CHST7 CHSY1 CIAO2B CIB1 CIBAR1 CIRBP CIRSR CKAP4 CLASP1 CLDN11 CLDND1 CLIC4 CLK1 CLMP CLOCK CLSTN1 CLTC CMIP CMPK1 CMSS1 CNIH1 CNN2 CNN3 CNOT12 CNOT2 CNOT7 CNOT8 CNP CNPY2 CNTN1 COL16A1 COL18A1 COL3A1 COL4A1 COL4A2 COL5A1 COL6A1 COL6A3 COPA COPB1 COPS5 COPS9 CORO1C COX11 COX17 COX6A1 COXFA4 CPLANE1 CPM CPNE1 CPSF6 CRBN CREB3L2 CREBBP CREBL2 CREBRF CRISP2 CRTAP CRTC3 CRY2 CRYAB CRYZL1 CSDE1 CSNK1E CSNK2B CST3 CTBP2 CTDSP2 CTDSPL CTIF CTNNA1 CTNNB1 CTNND1 CTSK CTTN CUX1 CWC15 CWF19L2 CYB5A CYB5B CYBRD1 CYP1B1 CYP20A1 CYP26B1 DAB2 DARS1 DBI DCAF10 DCAF6 DCBLD2 DCN DCTN1 DCUN1D1 DDB1 DDRGK1 DDT DDX1 DDX17 DDX21 DDX3X DDX42 DDX6 DEK DEMA1 DHX15 DHX9 DICER1 DLC1 DMD DNAJA2 DNAJB1 DNAJB12 DNAJB2 DNAJB6 DNAJC1 DNAJC10 DNAJC19 DNAJC3 DNAJC8 DOCK1 DOCK5 DPF2 DPM3 DPP7 DPY30 DPYSL2 DPYSL3 DST DTX3 DUT DYNC1H1 DYNC1I2 DYNC2I1 DYNLL1 DYNLRB1 EAPP EBF1 ECHDC2 EEF1A1 EEIG1 EFHD1 EGFR EGR1 EHD2 EIF1 EIF1AX EIF2AK2 EIF2AK4 EIF2S2 EIF2S3 EIF3I EIF3J EIF3M EIF4A1 EIF4B EIF4EBP2 EIF4G1 EIF4G3 EIF4H EIF5B ELN ELOC ELOF1 ELP2 EMP1 EMP2 ENPP1 EOGT EPB41L1 EPC1 EPN1 EPS15 ERGIC1 ERICH1 ERP44 ESF1 ESYT2 ETNK2 EXOC5 EZR F3 FAAP20 FAHD2A FAM114A1 FAM120A FAM133B FAM168B FAM20C FAM228B FAM229B FAM32A FAM3C FAT1 FAXDC2 FBLIM1 FBLN2 FBN1 FBXL3 FBXL5 FBXL7 FBXO11 FBXO21 FBXO32 FDFT1 FERMT2 FGFR1 FGFR1OP2 FHL1 FHL2 FIP1L1 FKBP1A FKBP2 FKBP3 FKBP5 FLII FLRT2 FLT1 FMC1-LUC7L2 FN1 FNBP1 FNBP4 FNDC3B FNIP1 FNTA FOS FOSB FOXN3 FOXO3 FRG1 FSTL1 FTH1 FTL FXR1 FZD1 FZD3 G3BP1 GABPB1 GADD45B GANAB GAPDH GATA4 GATAD2B GCC2 GDI1 GDI2 GHITM GID8 GINM1 GK5 GLG1 GLI1 GLIPR1 GLRX3 GLS GLUD1 GLUL GMPR GNA11 GNAI1 GNAI3 GNAO1 GNAQ GNB1 GNG12 GNG5 GNS GOLGA7 GOLGA8B GOLM2 GOLPH3 GPNMB GREB1 GRINA GRN GSE1 GSTO1 GSTT1 GTF2I GULP1 H2AJ H2AZ2 H3-3A H3-3B HACD3 HADHB HAGH HBP1 HDAC2 HDAC5 HDLBP HEBP1 HECTD1 HELZ HERC1 HERC2 HEXB HEYL HIBCH HIF3A HIGD2A HIKESHI HIPK1 HIPK3 HLA-B HLF HMGB4 HMGXB4 HMOX2 HNMT HNRNPF HNRNPH1 HNRNPH2 HNRNPH3 HNRNPLL HNRNPM HNRNPUL1 HNRNPUL2 HP1BP3 HSD17B11 HSD17B4 HSF1 HSP90AB1 HSPA12A HSPG2 HUWE1 IARS2 ICA1L IDS IER2 IER3IP1 IFI27L2 IFITM1 IFITM2 IFNGR1 IFT20 IFT22 IGF2R IGFBP2 IGFBP7 IL6ST INMT INSR IP6K2 IPO5 IRF1 IRF2 IRF2BP2 IST1 ITFG1 ITGA9 ITGB8 ITM2B ITPR1 JADE1 JAM3 JOSD2 JUN JUNB KAT8 KATNBL1 KCTD12 KCTD20 KCTD9 KDELR1 KDSR KGD4 KHSRP KIAA1191 KIDINS220 KIF1C KLF6 KLF9 KLHL42 KMT2A KMT2C KMT2E KMT5A KNOP1 KPNA3 KPNA6 KPNB1 KRT13 KRT17 KRTCAP2 KTN1 LAMA2 LAMA4 LAMB1 LAMB2 LAMC1 LAMC3 LAMP1 LAMP2 LAMTOR3 LARP1 LARP7 LARS1 LASP1 LCNL1 LDB2 LELP1 LENG8 LGALS1 LHX9 LIMA1 LIMS2 LIX1L LMO4 LMO7 LNPEP LONP2 LPAR1 LPGAT1 LPIN1 LPP LRP1 LRP10 LRP6 LRRC58 LRRC8A LRRFIP2 LSM14A LSM6 LSM8 LTBP3 LTBR LTC4S LUC7L2 LUC7L3 MACF1 MACROH2A1 MAF MAF1 MAGED2 MAGOH MAMDC2 MAP1B MAP1LC3A MAP3K2 MAP3K20 MAP3K7 MAP7D1 MAP9 MAPK1 MAPK1IP1L MARK3 MAT2A MATR3 MAX MBNL1 MBNL2 MBNL3 MBTPS1 MCRIP1 MDM4 MECP2 MED13L MEF2D METAP2 MFAP2 MGAT1 MICAL2 MID1 MID1IP1 MIEN1 MIF MIMS2 MIS18BP1 MITD1 MKLN1 MKRN1 MLH3 MLLT10 MMADHC MMP14 MMP24OS MOB1A MOB4 MORN2 MPC1 MPHOSPH8 MPLKIP MPRIP MPST MPZL1 MRC2 MRPL27 MRPL34 MRPL36 MRPL40 MRPL41 MRPL42 MRPL43 MRPL51 MRPL57 MRPS15 MRPS21 MRPS5 MSC MSI2 MSL1 MSN MT1E MT1X MTIF3 MTLN MTUS1 MXI1 MXRA8 MYDGF MYH11 MYH9 MYL6 MYL9 MYO1C MYO9A N4BP2L2 NAA20 NAA38 NACA NADK NARS1 NBDY NBEAL1 NBR1 NCKAP1 NCKAP5L NCKIPSD NCOA1 NCOA4 NCOR1 NCOR2 NDRG1 NDRG2 NDUFA11 NDUFA2 NDUFA3 NDUFA6 NDUFB1 NDUFB11 NDUFB3 NDUFB6 NDUFB8 NEGR1 NEMF NEO1 NET1 NEXN NF1 NFAT5 NFE2L1 NFE2L2 NFIA NFIX NHLRC3 NID1 NISCH NKAP NKTR NMT1 NONO NOSIP NOTCH2 NOVA1 NPEPPS NPHP3 NPM1 NPTX2 NRDC NSA2 NSD3 NTAN1 NUCB1 NUDT16L1 NUDT21 NUMA1 NUMB NUMBL NUPR2 OAT OBSL1 OCIAD1 OLA1 OLFML1 OMD OPTN ORAI3 OS9 OSBPL9 OXA1L OXR1 P3H3 P4HA1 PA2G4 PABPN1 PAFAH1B1 PAIP1 PAK3 PAM PAPLN PARD3 PARD3B PARM1 PARVA PAWR PBX1 PBXIP1 PCBP1 PCDH18 PCID2 PCMTD1 PCYOX1 PDCD5 PDCD6IP PDGFRA PDGFRB PDK2 PDK4 PDPN PDS5B PDXDC1 PDZRN4 PEA15 PEF1 PET100 PFDN1 PFDN4 PGAM1 PHF1 PHF14 PHF20 PHF5A PHF7 PHIP PHKB PHLDB1 PHYHD1 PI16 PIAS1 PICALM PID1 PIGC PIK3CA PIK3R1 PILRB PIN4 PINK1 PITHD1 PJA2 PKD1 PKD2 PKDCC PLAGL1 PLBD2 PLEC PLEKHF1 PLEKHH2 PLK5 PLP2 PLPP1 PLPP3 PLRG1 PLS3 PMP22 PMPCB PNISR PNKD PNKP PNN PNRC2 PODN POGZ POLD4 POLR2B POLR2F POLR2I POLR2J3 POLR2K POR PPA1 PPHLN1 PPM1A PPP1CB PPP1CC PPP1R15A PPP1R2 PPP2CB PPP2R2A PPP3CA PPP4R3A PPP4R3B PPP6C PRELP PRKAR1A PRKAR2A PRKCA PRM1 PRNP PROK1 PRP4K PRPF19 PRPF38B PRPF40A PRPF8 PRPS2 PRPSAP1 PRRC2A PRXL2A PSD3 PSIP1 PSMA2 PSMA3 PSMB4 PSMC3 PSMD9 PSMF1 PSMG2 PTBP1 PTCH2 PTEN PTGDS PTGIS PTGR3 PTMA PTP4A2 PTPMT1 PTPN11 PTPN12 PTPRG PTTG1IP PUM1 PURA PWWP3B PYGB QKI QSOX1 R3HDM2 RAB10 RAB11A RAB11B RAB13 RAB14 RAB18 RAB1B RAB3GAP1 RAB5B RAB6A RAB8B RAB9A RABGAP1 RACK1 RAD21 RAD23B RAF1 RAI2 RALA RALBP1 RALGPS2 RANBP2 RAP1A RAP1B RASGRP2 RASL12 RASSF2 RB1CC1 RBBP4 RBBP6 RBIS RBL2 RBM26 RBM3 RBM5 RBM6 RBMS1 RBMS3 RBMX RBMX2 RBPJ RBPMS RCN2 RDH11 RDX REEP3 REEP5 RERE RETREG2 REV3L RFC1 RGMA RHOBTB3 RHOQ RIF1 RILPL2 RMI2 RNF10 RNF11 RNF114 RNF115 RNF13 RNF145 RNF146 RNF19A RNF213 RNF24 RNF38 RNF5 RO60 ROCK1 ROCK2 RORA RPAIN RPL10 RPL10A RPL11 RPL12 RPL13 RPL13A RPL14 RPL15 RPL17 RPL18 RPL18A RPL19 RPL21 RPL22L1 RPL23A RPL24 RPL27A RPL28 RPL29 RPL3 RPL30 RPL31 RPL32 RPL34 RPL35 RPL35A RPL36 RPL36A RPL4 RPL41 RPL5 RPL6 RPL7 RPL7A RPL8 RPL9 RPLP0 RPLP1 RPLP2 RPN1 RPRD2 RPS10 RPS12 RPS13 RPS14 RPS15 RPS15A RPS16 RPS17 RPS18 RPS19 RPS2 RPS20 RPS23 RPS24 RPS25 RPS26 RPS27 RPS27A RPS3 RPS3A RPS4X RPS5 RPS6 RPS7 RPS8 RPS9 RPSA RPSA2 RSF1 RSL24D1 RSRP1 RTF1 RTL8A RTL8C RTN3 RUFY3 RUNX1T1 RWDD1 S100A10 S100A11 S100A13 SAFB2 SAMHD1 SAR1A SAR1B SARAF SART1 SCAF11 SCARB2 SCML1 SCN7A SCOC SCP2 SCUBE1 SDCBP SDF2 SDHA SDHB SEC22B SEC22C SEC23A SEC31A SEC61A1 SEC62 SELENOH SELENOS SEMA3C SEMA3D SERINC1 SERINC3 SERP1 SERPING1 SERPINH1 SERTAD1 SESN3 SETBP1 SF3A1 SF3A3 SF3B1 SF3B6 SFT2D1 SFXN1 SGCB SGCE SH3D19 SH3GLB1 SH3PXD2A SH3YL1 SHOC2 SHROOM2 SIMC1 SIN3B SIPA1L1 SKI SKIC3 SKIL SKP1 SLC12A4 SLC22A17 SLC25A37 SLC25A6 SLC29A1 SLC38A2 SLC39A1 SLC39A14 SLC44A1 SLC44A2 SLC9D1 SLF2 SLIRP SLMAP SMAD2 SMAD5 SMAP1 SMARCA1 SMARCA2 SMARCC2 SMC5 SMCP SMDT1 SMIM14 SMIM26 SMIM3 SMIM7 SMS SNAI2 SNAP23 SNAP25 SNAP29 SNED1 SNRNP200 SNRNP27 SNRNP70 SNRPB2 SNRPD2 SNRPD3 SNRPG SNRPN SNU13 SNW1 SNX1 SNX5 SOBP SOD2 SORBS1 SORBS3 SORL1 SORT1 SOX15 SP3 SPARCL1 SPART SPG21 SPIN1 SPOCK1 SPOP SPPL2A SPPL3 SPRY1 SPSB3 SPTAN1 SPTBN1 SREK1 SREK1IP1 SRI SRP14 SRPRA SRPX SRSF1 SRSF10 SRSF11 SRSF4 SRSF6 SRSF7 SRSF8 SS18 SSBP2 SSBP3 SSR1 SSR3 SSU72 ST3GAL1 ST6GALNAC6 STAG2 STAT5B STAT6 STING1 STK3 STMP1 STOM STX12 STX7 STXBP1 SUCLA2 SUGP2 SUGT1 SULF2 SUMO3 SUN1 SUN2 SUPT20H SUPT4H1 SURF4 SVBP SYAP1 SYDE1 SYF2 SYNC SYNJ2BP SYNPO2 SYPL1 SYTL4 TACC1 TADA3 TAF1D TAGLN TAGLN2 TAOK1 TAOK3 TARDBP TAX1BP3 TBC1D2B TBCA TBL1XR1 TCAF1 TCF12 TCF21 TCF4 TCF7L2 TCP1 TENM2 TERF1 TFG TFPI TGFB1I1 TGFBR2 TGFBR3 THBD THOC2 THSD4 TIA1 TIAL1 TIAM1 TIMP1 TIMP3 TM2D1 TM2D3 TM9SF2 TM9SF3 TMBIM1 TMBIM4 TMBIM6 TMCO1 TMED10 TMED2 TMED7 TMEM100 TMEM106B TMEM123 TMEM126B TMEM167A TMEM204 TMEM243 TMEM245 TMEM248 TMEM256 TMEM258 TMEM263 TMEM38B TMEM43 TMEM47 TMEM50A TMEM50B TMEM60 TMF1 TMOD3 TMPO TMSB10 TMSB4X TMT1A TNFRSF1A TNKS2 TNP1 TNPO1 TNRC6A TNRC6B TNRC6C TNS1 TNS2 TOB2 TOMM20 TOP1 TOR1AIP1 TOR1AIP2 TPGS2 TPM2 TPRKB TPT1 TRA2A TRAM1 TRIB2 TRIM33 TRIM44 TRIM56 TRIO TRIOBP TRIP10 TRIP12 TSACC TSHZ1 TSLIG1 TSPAN14 TSPYL1 TTC14 TTC17 TTC28 TTLL7 TUBA1A TUBA1B TUBGCP2 TUG1 TULP4 TWIST2 TWSG1 TXNDC16 TYRO3 U2AF1 UACA UBA1 UBA3 UBAC2 UBAP1 UBB UBC UBE2B UBE2D3 UBE2G2 UBE2H UBE2J1 UBQLN2 UBR4 UBTF UBXN6 UGP2 UNC45A UNC50 UPF2 UPF3A UQCC3 UQCR11 USO1 USP22 USP34 USP8 USP9X UTP11 UXT VAPA VASN VAT1 VCL VCP VDAC1 VGLL3 VIM VKORC1 VMP1 VPS36 WAC WASHC3 WASL WBP2 WDR1 WDR11 WDR33 WDR82 WIPF3 WIPI1 WIPI2 WLS WNK1 WNK3 WNT2B WWTR1 XIAP XYLT1 YAF2 YAP1 YBX1 YIPF4 YLPM1 YPEL5 YTHDF2 YWHAE YWHAH YWHAZ YY1 ZBED11 ZBTB16 ZBTB20 ZBTB4 ZBTB44 ZC3H11A ZC3H14 ZCCHC24 ZEB2 ZFAND3 ZFAND5 ZFP36 ZFX ZFYVE16 ZHX1 ZMYM2 ZMYND11 ZNF207 ZNF302 ZNF423 ZNF451 ZNF652 ZNF706 ZNF791 ZNF90 ZNHIT1 ZRANB2 ZYX
